Paper: PMC12542395
Source: Rummagene, which extracts columns of genes from supplementary tables. Genes are given as human symbols even where the study used another organism, and not in the table's order.

Column: 12931_2025_Article_3373.nxml-Table_3-Cytokines; 12931_2025_Article_3373.nxml-Table_4-Cytokines
Genes (8): CXCL10, CXCL8, IL6, IL18, IL4, IL10, IL13, CCL11

Column: 12931_2025_3373_MOESM1_ESM.docx-0-Table_S1_List_of_cytokines_evaluated_1; 12931_2025_3373_MOESM1_ESM.docx-1-Table_S2_Summary_of_cytokine_distributions_in_patients_on_and_not_on_a_T2-biologic; 12931_2025_3373_MOESM1_ESM.docx-15-Table_S16_Differential_expression_analysis_in_matched_T2_biologics_users_and_controls_1; 12931_2025_3373_MOESM1_ESM.docx-18-Table_S19_Association_between_clinical_lifestyle_factors_and_cytokine_levels_in_omalizumab_users; 12931_2025_3373_MOESM1_ESM.docx-20-Table_S20_Association_between_clinical_lifestyle_factors_and_cytokine_levels_in_anti-IL5_users; and 1 more
Genes (11): IL10, CXCL8, IL18, TSLP, IL17C, IL4, IL6, IL13, IL17A, CXCL10, CCL11

Column: 12931_2025_3373_MOESM1_ESM.docx-8-Table_S9_Association_between_clinical_lifestyle_factors_and_cytokine_levels_in_T2_biologics_users_with_blood_sample_collected_in_winter; 12931_2025_3373_MOESM1_ESM.docx-9-Table_S10_Association_between_clinical_lifestyle_factors_and_cytokine_levels_in_T2_biologics_users_with_blood_sample_collected_in_spring_summer_or_fall
Genes (9): CCL11, IL4, IL10, IL18, IL13, IL17C, CXCL10, IL6, CXCL8

Column: 12931_2025_3373_MOESM1_ESM.docx-11-Table_S12_Association_between_clinical_lifestyle_factors_and_cytokine_levels_in_matched_T2_biologics_users
Genes (10): CXCL8, IL18, IL6, IL13, CXCL10, CCL11, IL17C, IL10, IL17A, IL4
